Paper: PMC11508422
Gene lists read by software from the paper's tables and supplementary files (Rummagene). Names were converted to human gene symbols, whatever the organism studied; row order is not kept.

Column: ijms-25-11332.nxml-Table_1-List_of_Significant_Genes_Associated_with_Both_BBB_and_Inflammation
Genes (5): GPC5 ADAMTS6 GABBR2 PRKG1 DGKB
